Paper: PMC3155834
Gene lists read by software from the paper's tables and supplementary files (Rummagene). Names were converted to human gene symbols, whatever the organism studied; row order is not kept.

Column: 1756-0500-4-211-S2.DOCX-0-Symbol_alias
Caption: sparrow is the identification and fine mapping of chromosomal rearrangements affecting morph-related genes. Thorneycroft [**2**]  Additional file 2Targeted Candidate Genes. Major candidate genes targeted in the first screening of the white-throated sparrow BAC library  Click here for file
Genes (17): BMP2 CGA DSE EGFR ESR1 ESRRG HDAC2 HSD3B1 KIAA1217 MC1R MC4R NHLH2 NR4A3 POMC TYRP1 VIP VIPR1
